Paper: PMC11941906
Source: Rummagene, which extracts columns of genes from supplementary tables. Genes are given as human symbols even where the study used another organism, and not in the table's order.

Column: ijms-26-02379.nxml-Table_2-Gene
Genes (14): P2RY12, P2RX4, P2RX6, P2RX2, P2RX5, P2RY6, P2RY4, P2RY1, P2RY2, P2RX1, P2RX3, P2RY13, P2RY14, P2RX7
